Paper: PMC6510784
Gene lists read by software from the paper's tables and supplementary files (Rummagene). Names were converted to human gene symbols, whatever the organism studied; row order is not kept.

Column: 41598_2019_43512_MOESM2_ESM.xlsx-Hoja1-Unnamed_1
Caption: wild type tumors, all of them underexpressed in BRAF-mutated tumors (Fig. 1, Supplementary Table **S2**)  Dataset 2
Genes (17): H1-3, ACAA2, KCTD12, ACADM, NHERF1, F13A1, SNX2, ITGB2, ACADVL, ANXA6, GNAI2, HCLS1, BKGD, SDHA, STAT1, SAMHD1, VAMP2

Column: 41598_2019_43512_MOESM4_ESM.xlsx-Sup_Table_4-Sup_Table_S4_Functional_node_assigned_to_each_protein_in_the_network; 41598_2019_43512_MOESM3_ESM.xlsx-Sup_Table_3-Sup_Table_S3_Deltas_between_BRAF_positive_and_BRAF_negative_tumors_and_NRAS_positive_and_NRAS_negative_tumors_respectively
Caption: a branch to which no main function could be assigned (Fig. 2, Supplementary Table **S4**)  Dataset 4
Genes (1586): SHPK, SRPRB, ACTR3, SAFB2, SNAP23, SCAMP2, SNX1, PRKRA, HBD, CYP27A1, PTBP3, FKBP4, HNRNPC, TBCA, PSPC1, TOM1, CYB5B, LAP3, CCT3, HSP90B1, ZC3HAV1, CRYZ, TTC9C, DPM1, NAMPT, LDHA, ATP6V1H, TOMM22, PTMS, SZRD1, OXCT1, SNW1, OTUB1, NUCB1, S100A8, YLPM1, PLOD3, ATP6V1B2, SERPINF1, XRCC5, CD44, PMPCA, ITGB1, NUDC, EZR, RPS19, DCTPP1, HDAC1, RUVBL2, KRT5, TAGLN2, REXO2, CCT8, TMED10, RPL4, IST1, SACM1L, MRE11, SLC25A11, HSD17B4, NUP35, DDX46, YBX1, DLAT, RPL7, RALY, MOGS, HSPD1, NDUFB10, CRIP2, PSMA3, PPP1R7, PSMC4, GLOD4, CAPN1, BGN, COL1A1, EEF1G, MIF, SF3B3, PFKL, ATP2B4, TOLLIP, RAB5A, UBE2V1, CALML5, LMNB1, RDH11, ISOC2, PRPF8, COMP, TPD52L2, COPE, HADH, COPS8, ALDOA, BPHL, HNRNPAB, PYCARD, ZYX, SSBP1, SHMT2, SEC13, RBMX, NANS, CSDE1, TPM1, PELP1, TAGLN, CNN3, RPL3, CYB5R3, RPL31, UBQLN1, MFF, DPY30, ACSS1, NDRG1, YWHAE, PGD, KARS1, NASP, SNX5, SCFD1, GSTP1, KRT15, MYH9, CYCS, YBX3, SSRP1, TTLL12, PLD3, RPL34, ACLY, KRT19, FLG, TUBB3, NUP155, BTF3L4, NELFE, SQOR, ACP5, PRKAR1A, FUBP1, HNRNPM, EMC1, NAGLU, SOD1, YAP1, FLII, DBI, KRT6A, CBX5, EIF4B, RENBP, EPRS1, SON, MLEC, GSPT1, MTPN, FEN1, NAXD, UBE2G1, HSPE1, FIP1L1, PLS3, RAB5B, AKR1B1, AARS2, TFG, RPS16, PRPF6, DNPH1, PPP3CA, PSMB5, ALDH7A1, PRDX3, PDS5B, RPS15A, CMAS, ADSS2, H2AC21, TCEAL3, PSMD6, CDC42, EPPK1, RPS28, RPL38, C8orf82, ARHGDIB, NDUFB5, HSPA6, S100A9, PSMB8, AP2A1, CDV3, SAFB, ANXA6, ACADS, EMD, RTN4, TBL2, RPL32, ATP6V1E1, CAND1, RPRD1B, NUCLEOLIN, PARK7, HNRNPH1, RPL24, SLC25A1, CAD, MTHFD1, ATXN2L, THY1, PSMB1, STOM, ATP5PB, FGB, HNRNPR, COPZ1, GNA13, TOMM34, ATOX1, LRPAP1, ILF2, FLOT1, ANXA11, OSTF1, RPL10A, HMGB1, UBE2D3, CCAR1, CSTF2, H1-0, S100A4, PDLIM7, MTCH2, PSME1, PSMA6, CSRP1, ACAA2, HMGN2, CTSD, PPIL1, LSM12, PSMC6, CHMP4B, BKGD, ARL8B, TYMP, RPS23, SYNCRIP, CPSF7, PRP4K, GART, TSN, PLEC, H1-3, CORO1A, ECI1, FXR1, PNP, CSTA, COPS3, GPI, THEM6, POLR1C, HNRNPUL1, RPN1, TRMT112, PFDN2, HP, TIMCC, SRSF3, YWHAG, BANF1, POP7, APPL1, PRDX1, STT3A, PRELP, ACOT7, MDP1, GGH, ARPP19, CAPRIN1, NAPRT, GAPDH, TPM4, ACSL1, STIP1, PDIA6, HEXA, DYNC1H1, MYH14, SNRPF, FKBP1A, PRDX2, LTF, NTPCR, TMA7, DNASE2, HSD17B10, PCNA, EIF2S3, DDX3X, ITGB2, CYC1, TGM2, LANCL1, LUC7L2, CPVL, EIF5B, CCDC124, TNC, ENO2, CDC37, FERMT3, ATP5MG, CNDP2, CIAO2B, SNX3, RANBP3, COPS4, RAB5C, RPL23A, CNN1, STUB1, PHB1, ARL6IP4, TIGAR, USP39, PSPH, NEK9, SLC25A3, LSM3, LASP1, ACP1, SUMF2, RPS9, LRPPRC, TPPP3, PLIN3, NONO, ALDH4A1, TMSB10, WDFY1, PPM1F, BTF3, ACTC1, COASY, TIMM9, LAMTOR1, ARHGDIA, TPT1, CLU, PPIB, APCS, NUTF2, ERH, MYDGF, MFGE8, DPYSL3, IQGAP1, ABHD16A, FAM120A, SNRPA1, RPL35A, ALDH1B1, DNAJB1, SMARCA5, ADPGK, ANXA7, MTHFS, TGFBI, GDI2, ATP1A1, P4HB, NAGK, MCAM, RPS25, RPS7, ACTN1, CTSA, ORM1, EPS8, EHD4, MAP2, NPM1, MAPRE1, CTNNB1, TIMM8B, NDUFB6, CYRIB, VARS1, G3BP2, U2AF2, SF3B2, GCDH, NIPSNAP3A, DCTN2, HNRNPA1, TPM2, TMEM43, FTH1, SRSF7, RO60, ATP6V1G1, MYH10, APEX1, NDRG2, STAT5A, GPX1, SERPINC1, CALD1, PRPF19, OCIAD1, ATP5PD, ILKAP, ME2, RPL18, CHMP2A, RHOG, ACTR1A, NUP93, CCAR2, HP1BP3, SERPINA1, TP53RK, PRDX4, TOP1, GRPEL1, RPL29, MFAP1, SRP14, BRK1, QDPR, VPS35, CALM1, DCPS, TUBB6, DKC1, STAT1, SMS, APMAP, RPL6, CDKN2AIP, NARS1, ILK, SCO1, PITPNB, SNRPN, PCBP2, IMMT, RPA1, DLD, PUF60, RACK1, MYO1D, PPCS, FAF2, HSPA1B, CTBP2, VTN, GBP1, SRSF6, HNRNPL, RPL17, TAP2, LAMB2, AARS1, PEBP1, SCP2, EIF2S1, CHTOP, UFC1, ADH5, ATP2A2, MRPL14, ENO1, HMOX1, HLA-A, PRKDC, RCN3, EIF4H, TUBB, RBM12, CCS, XRN2, FN1, PPIA, KGD4, EFHD2, UGGT1, A1BG, ATAD3A, KRT10, EIF3C, FASN, WRNIP1, PSME2, RPS5, LGALS9, RAP1A, CCT2, STMN1, GLUD1, HSPA4, PCK2, PGK1, APOC3, BUB3, TSNAX, ATP5IF1, GLUL, NUDCD2, UGP2, POLR2E, SRRT, CAP1, TOMM5, CA2, KRT1, OLA1, PRRC2C, NNT, JCHAIN, XRCC1, TARS2, USO1, KRT8, PARP1, SMARCA4, GIGYF2, NOP58, NACA, EIF4A1, EIF2S2, DEK, ACIN1, DDX39B, STT3B, HNRNPF, HDGF, XPO1, PSMA4, NSFL1C, THUMPD1, H2BC1, CLIC1, DLST, SH3BGRL, RAC1, ITIH1, EFTUD2, UMPS, EIF2A, TOMM6, IGBP1, RAB7A, RAB14, UBE2V2, PSMB2, RBM4, RPL27, ATP5F1A, TMEM109, DDX6, BCLAF1, GSS, VAPB, GRB2, LRP1, S100A13, AKR1A1, PDCD6, YWHAB, ABHD14B, ETFB, DHX30, SFN, MYG1, MAVS, VAMP8, TAP1, RAMAC, PACSIN2, CDC5L, COL12A1, HACD3, PPP1CB, CAPZA2, TARS1, DDX1, PSMB10, FAU, RAB8A, IMPA1, TYRP1, KRT7, RPS3, OGDH, ASPH, MCCC2, SPTBN1, HNRNPA3, HIGD1A, NDUFS3, ZNF326, RNMT, AK1, SMC3, EML2, PPP1R14B, RABL6, WDR81, RPS2, CNOT12, SNRNP70, AGTRAP, NOP56, TFAM, FKBP10, PREP, ANP32A, AKR1C1, EDF1, ARPC5, PGRMC1, TALDO1, NDUFS7, LRRC59, DCT, QKI, GSTO1, TP53BP1, HLA-DRA, ALDH16A1, FGG, SFXN3, WASF2, APEH, EML4, CANX, UBAP2L, DECR1, PLRG1, GPD2, HNRNPK, ANXA1, EIF3I, LSP1, BCAN, PRMT1, GDI1, ALDOC, RAB27A, RAB1A, PDIA4, RPL21, HSPB6, ACO2, TOMM70, PFKM, PAFAH1B2, SPR, EHD2, PYM1, TIMM50, PSIP1, RPL23, PLIN1, PGRMC2, TCP1, PPP2CA, ZNF207, DCN, SRI, AOC3, BOLA2, NDUFC2-KCTD14, ADI1, RNH1, SLC25A13, RPS14, ARCN1, UBA5, ARPC1B, WDR1, PDCD4, HSPA8, LGALS3, RPL5, B2M, ESD, SORT1, MRPL15, RPS6, PGAM1, SH3BGRL3, RPL37A, SSR3, PIN1, FTL, ALYREF, CTBP1, RAB10, ANXA5, FGA, ANXA4, IPO9, SNRNP200, POLDIP3, TFRC, NAP1L1, GAA, PMVK, GADD45GIP1, COL14A1, EIF1AX, BYSL, RPS29, AHSA1, G6PD, PTPN11, APOA2, COTL1, G3BP1, DHRS7, COX4I1, CBX3, CNP, DCXR, ANXA2, PPIF, PHGDH, RPLP0, KRT75, CBR3, HIBCH, C1QB, COPA, ABCE1, ARPC4, CMPK1, COL4A2, XRCC6, PABPN1, ALDH1A1, DARS1, ABHD11, RNASET2, ACO1, SNCA, ENY2, MDH2, UGDH, HCFC1, GTF2I, GOT2, WARS1, PCBP1, HBA1, CTNND1, MTAP, HINT2, PFAS, SPARC, HAGH, LARS1, ASAH1, CACYBP, NAXE, ACTR2, HSPA9, SNRPA, CD2AP, YWHAZ, H4C1, PSMD3, GUK1, RRP9, EIF3F, ANKS1A, GSN, DDOST, HEBP1, RAB18, GANAB, RPL28, CTSG, RALB, RPL15, MACROH2A1, RPL27A, BAX, IDH3A, RAB2A, NUDT21, EWSR1, PMEL, STARD10, GLO1, EXOSC6, GLB1, NIT2, RANBP1, HMGN4, BLVRB, MAT2A, LDHB, PGM1, ACOT1, BCAS2, HNRNPH2, MYADM, GOT1, GPNMB, JPT1, LTA4H, GCN1, CKMT1A, FKBP9, PRPF31, DTD1, KPNB1, VCAN, COL6A1, KHSRP, VCP, CTSZ, AZGP1, BAG6, GMFB, TPM3, NDUFB4, PHB2, DES, DCLK1, TXNDC5, CSNK2A1, DR1, PDCD6IP, PA2G4, POSTN, SLC25A24, HADHA, CLTC, SEH1L, TSLIG3B, ACY1, PTBP1, IGF2BP2, ECH1, RPS24, CLTA, RNPS1, FNTA, CTNNA1, KRT79, PRMT5, GALK1, PRKAR2A, MESD, COX6B1, DIABLO, PPA1, CSE1L, COL6A2, MYL6, PKP1, RPS10, ALAD, GSTK1, PABPC1, PGM3, NAA10, MCM3, CLINT1, KNG1, GMPS, EEF1E1, TXN, ARG1, LMNA, HYOU1, EIF3J, IK, NES, KRT31, PNPT1, NIPSNAP1, SNX2, UCHL5, ISYNA1, MT-CO2, HSPB1, TLN1, PHPT1, HACL2, NDUFV1, SET, ALB, RBM39, SLIRP, ESYT1, APRT, SPAG9, RPL12, RPS3A, DYNC1I2, RPN2, HUWE1, RHOA, CALR, EIF3E, DDX23, A2M, KTN1, ALDH18A1, RAB1B, MGST3, CNN2, CSK, PGLS, PSMA2, IDH2, SSR4, KRT14, SLC3A2, FSCN1, MCM7, TSC22D4, PTGES2, SERPINB1, PRDX5, VAT1, CPSF6, RPS26, PNN, PGM2, SEC61B, AGA, CHCHD2, COL6A3, VTI1B, PAK2, CASP1, S100A6, MRPS23, ARPC3, MECP2, GNG2, PYGL, FH, TWF1, ELOC, DNM1L, NIPSNAP2, TRA2B, NDUFA2, ALDH9A1, DPP3, VWA1, DHX15, VCL, DHRS4, STRAP, COL18A1, SOD2, PRCP, TF, HNRNPA0, BRIX1, PIR, SARNP, NPEPPS, GAS7, VIM, SERPIND1, STXBP1, ETHE1, DUT, AKR7A2, HMGA1, MMGT1, PSMB3, CCDC50, HSPA2, ADPRS, RPS27A, SERPINE2, FLNA, ITIH4, ACADVL, MARCKSL1, COMT, STOML2, OGFR, PIP4K2A, OSGEP, RBM14, HNRNPUL2, DDAH2, RPS21, CP, PDHB, BLVRA, SF1, TUFM, PCNP, SLC25A12, ATP5F1B, RPS17, DNAJA3, ARHGAP1, NAP1L4, FKBP3, TCOF1, CIRBP, CBR1, RPS18, CNPY2, MRPL18, CPA3, MFAP4, UBA2, ARPC2, CORO1C, SEPHS1, RBBP7, H2AC18, TST, ALDH6A1, PSMD2, LRRFIP1, MRPL11, LGALS1, TUBB4A, SH3GLB1, UQCRQ, CAPZA1, LYZ, MCRIP1, ANXA3, F13A1, MPST, EIF5, COX5B, TPSAB1, UQCRC1, PTPN1, GALM, HSPH1, SERPINB3, COPG1, SEC22B, MRPL46, PDXP, CCT6A, CHCHD3, GET3, SCARB2, METAP2, SLC2A1, OPA1, HK1, HEXB, PCMT1, SND1, SNU13, PSMA1, P4HA1, PPP1CA, ACOT9, TRIM29, HDLBP, NUCKS1, AHNAK, HDGFL3, SNRPE, SNRPD2, DSP, EIF3L, ADD1, EIF4A2, RPS4X, DNAJC8, SUCLG2, NIBAN2, GNL1, PML, TKFC, ACTN4, EPHX1, LCP1, ARFIP1, SERPINH1, LETM1, EPB41L3, SNX6, H1-2, KCTD12, HADHB, CFL1, COL7A1, UQCRFS1, TMED4, IARS1, RCC2, PSMC1, MRPL2, USP14, ST13, CAPG, FOXK1, VDAC1, PPP1R12A, TXNL1, CAPNS1, CALU, USP5, KRT16, PURB, S100A10, RPS11, EEF2, TMPO, TOR1AIP1, DUSP3, CUTA, PTPA, CDK5RAP3, RARS1, RPL11, FLG2, DDX5, ATP5PO, MYEF2, SERPINB6, H1-4, MTDH, S100A1, NME2, SNRPD1, PSMC2, HTATSF1, SELENOH, DYNLRB1, ABCF1, TRAP1, CYB5A, RPL30, TPI1, CPNE1, PSMB9, CAT, CRK, C1QBP, RPL7A, PGAM5, FKBP11, TMOD3, SLC25A5, SRP68, DPYSL2, RCC1, DDX21, ENDOD1, SOD3, DDRGK1, PMPCB, FABP4, FECH, ARHGEF2, FUBP3, ARL6IP5, ADAR, HSPG2, RPL36, SERPINA3, CTSB, SLC4A1, KRT9, SAMM50, TMED9, PPT1, NHERF1, TPP1, COX6C, PPP1R18, RBM8A, LEMD2, UBE2N, HSPA5, DDX42, ACAT2, LIMA1, CA1, ALDH2, SFPQ, MCCC1, FAHD2A, SEC23A, RPA3, GAPDHS, PSME3, COLGALT1, DFFA, SNRPG, TRA2A, GCA, ILF3, RPL35, RPS12, KRT17, POLR1D, ATP5ME, SUB1, CKAP4, IARS2, TNPO1, PBDC1, UBXN1, PRPF3, SMC1A, EIF4A3, CLCN7, HNRNPU, HBB, IMPDH2, RTCB, RAB21, ATP6V0D1, VASP, SPTAN1, LGALS7, WIPF1, PSMB4, NDUFA7, OGN, NCLN, GNS, APOE, SYNM, GTF2F1, XPNPEP1, THRAP3, KHDRBS1, RCN2, ATP6V1D, RPL22, FARSA, COL1A2, SEC24C, EIF4G1, BDH2, TTR, PAFAH1B3, RPL13A, SGSH, GRHPR, DAZAP1, RAC2, MRPS14, SLTM, SRRM2, CSPG4, ATP5F1E, DDT, TIA1, TUBB4B, SBDS, PITRM1, H1-5, H1-10, DSG1, HDHD5, SUGT1, CDK2, EBNA1BP2, TWF2, PFDN1, FDXR, PRDX6, TSTD1, MTA2, PSMF1, SDHA, ACSL3, MAPK1, NSF, HPX, EEF1D, MDC1, CLPP, UBXN4, CBX1, TIMM10, PFN2, UPF1, UAP1L1, LGALS3BP, AMDHD2, RPS8, CHD4, VAMP2, SNAP29, H2AZ2, PDIA3, SRSF1, SFXN1, CORO1B, DDB1, MRPL13, HSP90AA1, IDH1, PTMA, VAPA, EIF3K, ABI1, EPB41L2, SF3A3, MAP4, PSMD12, PSMD14, RPL18A, CMA1, UQCRB, UBE2L3, MAN2B1, PDHA1, AMPD2, APOL2, PSMC3, API5, IVD, SF3A1, PSMB6, SPCS2, GNAS, CYB5R1, RIC8A, ELANE, PYGB, LONP1, SAE1, MATR3, EIF3D, LRRC47, AK2, TXNDC17, RAB38, S100A11, CRYAB, AK3, PPM1A, MVP, TRIM28, DBNL, SDCBP, HINT1, NFS1, ERP29, COPB2, PSMA5, HARS1, FARSB, TARDBP, CLIC4, RAN, NDUFA13, MAGED2, CTTN, POLE3, SUPT16H, MYL12A, MPO, SNX12, HNRNPH3, PURA, PRKAA1, STX7, MDH1, SORD, AIP, PPP1CC, NDUFB8, GATD3, VPS26A, ANP32E, MYO5A, SF3B1, CORO7, RBBP4, BCAP31, DDX17, AP1B1, SF3B5, KRT2, RPL8, LARP1, UQCRC2, GNPDA1, RBX1, SERBP1, PDXK, ACTL6A, RAB11B, PDAP1, LUM, FABP3, HSP90AB1, TCEA1, NOP10, ELAVL1, PSMD1, MYO1C, GNG12, AHCY, JUP, FIS1, ADSL, PKN1, RPL26, ATP6V1A, HLA-DRB1, NDUFAF3, ACADM, KRT6B, ARF1, SLC7A5, CCT7, AP2B1, ERMP1, COX6A1, TCHH, CS, SRSF10, PSMD11, COA3, DDX47, RPL9, RPLP2, SART3, SERPINB9, VPS4B, MRPL23, ATP5F1D, BPNT1, RPS20, VDAC2, STAT3, CEP170, NUMA1, PSMC5, TMX1, RPL19, PKM, SRM, RPL10, PFKP, TUBA4A, CCT5, FLNB, CYFIP1, MTCH1, DHX9, NDUFS1, VAMP3, MAT2B, RUVBL1, C19orf53, UBA1, C3, SRSF5, EIF6, COX5A, GBE1, NDUFA9, RNPEP, SH3GL1, FDPS, CAVIN3, SLC25A6, PAICS, SRP9, RRBP1, GUSB, PQBP1, EIF5A2, RPL14, DPP7, YWHAH, SRSF9, FABP5, HNRNPA2B1, FBL, CAVIN1, ETFA, SCCPDH, IFI16, ETF1, HNRNPD, NDUFS2, S100B, LAD1, ATP6V0A1, ACAT1, IDH3B, SCAMP3, SELENBP1, ATIC, SNRPD3, RPS13, FAH, YWHAQ, CAPZB, ECHS1, TKT, ELOB, HCLS1, GNAI2, PRKCSH, CSTB, RPL13, LYPLA1, ADRM1, CALML3, MSN, ACAA1, UBA3, HS1BP3, PRPSAP2, APOA1, ERP44, LMNB2, ATP5PF, MCM5, PSMD7, GPS1, SSB, ITIH2, EIF3A, HIBADH, LMAN1, RAB6A, PDLIM1, PFN1, TBCB, HMGB2, SAMHD1, AIFM1, BLOC1S1, GLYR1, MAPK3, APOA4, TAF15, TXNRD1, NSUN2, TAPBP, NARS2, RPSA, NADK2, ATP5F1C, CCT4, FMOD, FUS, AFG3L2, SRSF4, CASP3, PSAT1, RBM3, EIF2B2, GFUS, MRPS34, PFDN6, PSMA7, TMSB4X, RBM42, CCDC86, PPP2R1A, EIF3B, SRSF2, SLC35F6
